Source: Rummagene, which extracts columns of genes from supplementary tables. Genes are given as human symbols even where the study used another organism, and not in the table's order.

Genes (7): SP1, SP2, SP3, SP4, SP5, SP6, SP7
Column: 41467_2026_75692_MOESM6_ESM.xlsx-Sup_Fig_3-Unnamed_0

Paper: PMC13500822
